Paper: PMC12220525
Gene lists read by software from the paper's tables and supplementary files (Rummagene). Names were converted to human gene symbols, whatever the organism studied; row order is not kept.

Column: 12943_2025_2391_MOESM2_ESM.xlsx-Table_S8-Table_S8_Gene_markers_for_Seurat_cluster_annoation
Genes (23): VWF, CD4, CD8B, EPCAM, CD68, DCN, SELE, TPSB2, CD8A, CD14, COL1A1, CD19, TFF3, MS4A1, IL7R, ACTA2, PECAM1, CD3D, FCGR3A, THY1, CLEC4C, ENG, IL3RA
